Paper: PMC11519054
Source: Rummagene, which extracts columns of genes from supplementary tables. Genes are given as human symbols even where the study used another organism, and not in the table's order.

Column: mmc4.xlsx-Sheet1-Unnamed_1
Genes (371): WNT2B, TENM2, SPATA22, IL2RG, PHF20L1, ASPA, MERTK, EMC6, PCNX2, ZNF385C, PTPRB, ATP6V0A1, GAS7, ZBTB39, ASCC3, TMEM135, PCGF2, FGFR1, PANX1, AGPAT2, ARID1B, LAMA3, HEPHL1, RSBN1, KCNK5, LAP3, PTGES3, BRAP, KCNB2, ANTXR1, MOCS1, CDK2, ARHGAP25, ANKDD1A, ATXN2, SLCO4A1, ABLIM1, CEP126, EGFL7, SH3BP5, PLA2G4A, GALNT18, GALNTL6, SH3PXD2A, SLIT2, HOXB4, ESYT1, CPNE4, MYPN, PIERCE1, POLR2B, NEMP1, SLC36A4, SIM1, PACRGL, TCERG1, SFSWAP, TBC1D30, PRDM15, MNT, ASB3, COBL, AGO3, LIN28B, NFU1, INTS2, HMGA2, ATP6V1E1, DSCAM, FGGY, MED27, SKAP1, MMS22L, CACNA2D2, TTC4, DNAH8, UFSP2, PLXNB2, CDH23, MRGBP, PARD3B, PTPRM, NAB2, PPP1R26, PLEKHH2, P4HA1, RBMS2, SLC29A3, SORCS1, MAP3K13, SPNS2, ERGIC1, FAM184B, SEPSECS, VGLL3, ITFG2, CS, GRIK2, ERBB3, PLA2G12B, RAB5B, LDB2, MAP2, ATP5F1B, PPARGC1A, NAGLU, SLC7A3, UBTD2, POGLUT1, PLPP7, C4BPA, GRXCR2, GPR155, SLC37A1, CNTN5, LRRC39, CAPN7, RNF41, KDELR2, APOF, CIP2A, MLX, STAB1, BCAS3, UNC45B, PSMB3, RAB38, UNC5D, COASY, USP24, GRM5, PTPN3, XYLT1, TACR2, TCF7L2, PTPRN2, GLT1D1, QSOX2, COQ10A, PLXDC2, DNAJC7, ADGRD1, FAT3, DCLK2, NRP2, OSBPL10, PIGL, FAR2, PDE3B, CAPZA1, GRID1, GUCA1A, WDR77, MAP3K7, ACOT11, TAX1BP3, ATP9B, TFF2, DAGLB, MOCOS, ERLEC1, TNNC1, DLC1, KIF6, AGO1, ATRNL1, PSME4, MYH15, NABP2, KCNAB1, SRSF1, NISCH, ANKRD52, HERC3, GABRG2, POU4F3, WNT7B, ZNF521, ARHGAP42, MED28, STC2, NRK, TAOK3, NACA, ADGRL4, C6orf132, CDS2, HTT, HSPA13, GRB10, MIP, DYNLL2, PDZK1, LAMB3, PDE9A, DAB1, CHM, CTNS, STAT2, NOA1, HS3ST1, PRKCD, GABRB2, NKIRAS2, NTSR1, KCNQ5, CAMK1G, POMT1, HEATR6, MAGI3, RADX, P2RX5, TBX2, PRDM13, TIMMDC1, GRIP1, IRF6, ANAPC4, EVC, MAPK11, IKZF4, PDS5B, TSPAN14, PAN2, CAMK1D, BCL2L13, MRPS2, STK32B, RPS26, VGLL4, MTO1, LARS1, PAN3, UCK1, SMARCC2, VSTM5, LRP6, FBLN7, SPG21, RNF32, PPHLN1, IARS1, HOXB3, FHOD3, ADGRL3, ATP2C1, RAD51D, KCNIP4, COL5A1, GRM8, DENND4A, PPP1R12B, DIPK1B, CADM2, LRBA, ATXN7L1, RELN, AIF1L, PCSK9, CTSC, LRP2BP, ADAM23, MTA3, SUOX, TBC1D31, ARID5B, FIBCD1, PIK3R4, STX2, HS2ST1, KCTD16, MED17, NCOA1, SMG1, ADORA3, TBC1D14, DPH6, ZC3HAV1, LIN52, TENM1, PLCXD2, ZC3H3, CCSER1, PHACTR3, DLG3, LYRM9, CYTH3, TMEM183A, ZC3H10, ZNF518B, NKX2-5, MYBBP1A, ATOH7, HTR1F, PREP, DHCR24, MED12, HK1, GBE1, LCORL, TIMELESS, GRK3, TSPAN12, PRP4K, TRMT13, SH2D1B, STX18, ATRX, RRP9, UNC5B, MACF1, NR3C2, PAFAH1B1, RAC1, GRIA4, G0S2, AKAP10, WIF1, TRUB1, CAMKMT, GPHRA, PPARG, CLCN5, ACP6, PIWIL1, MGAT4C, CGAS, FAAP24, LRIG2, TRAF3IP3, STK10, TMEM61, HHATL, RPRD1A, SLC6A11, EVC2, NDUFA9, NCAPG, ACKR5, MYO1A, MAPKAPK2, DERL1, DPYSL3, RIMBP2, SLC2A9, CASTOR2, OGFR, BTBD9, CHAC2, SNX25, ATP5PB, MSANTD1, RAPGEF1, CALCA, SH3RF2, MED13, TRPV1, NUP214, BBX, NECTIN3, ABCG1, PHTF1, GFRA3, ZNF800, A1CF, ATG5, PARS2, NOTCH1, SPTBN1, YAP1, ST7L

Column: mmc10.xlsx-Sheet1-Unnamed_9
Genes (31): MRPL38, CENPX, UNC13D, GALK1, UTP18, NME2, FBF1, ASPSCR1, SMIM5, NOTUM, SRP68, WBP2, MBTD1, MYADML2, ACOX1, FASN, RFNG, CSNK1D, CDK3, RAC3, DCXR, UNK, RECQL5, H3-3B, SAP30BP, CA10, DUS1L, SLC16A3, GPS1, TEN1, LRRC45

Column: mmc16.xlsx-Sheet1-Unnamed_1
Genes (436): SYNJ2, ACKR3, PEX16, KLHDC8A, SMIM5, EVL, PECAM1, TMEM167A, SEC11A, HYCC1, ATP1B3, COPB2, ALDH18A1, CTSZ, COL6A1, TNFRSF1B, PDE1A, SEMA5B, MST1R, GUCY1B1, RUSC2, ADA, FUT8, SLC6A6, GLMN, SRPRA, LRRC59, BCL2A1, IFNAR1, LOXL3, CLBA1, LYVE1, ANXA7, RAB27A, SERPINF1, ACKR5, PICK1, PPIP5K2, SPRTN, JAZF1, CD36, MOSPD2, CAPN2, PROS1, S100A16, MMP2, CARNS1, AKR1B10, ZNHIT6, CTNNAL1, SH3D19, EVC2, SLC30A7, EML3, CDR2, CNN3, TGFBI, HHLA2, ZWILCH, TRIM3, GDPD5, MREG, COL5A1, STMP1, SRGAP3, HEXB, ATPAF1, TKT, SF3B3, ADPGK, PLPP2, CHP1, GIT2, CTTNBP2NL, DGKA, ADGRA1, SLC38A1, STRIP1, SH3BGRL3, RAB5B, IGSF3, FZD6, OGN, PDGFRL, SEC61A1, AMIGO2, QSOX1, MAGI1, MYOZ3, OLFM3, SYT17, FASN, IQGAP2, TNFRSF1A, PTAFR, FLNB, BABAM2, CD99, TMEM200A, SCIN, INTS6, SUGT1, SULF2, BAIAP2, TIAL1, HEBP1, ARHGEF28, FBLN2, CHMP1A, CLIC4, LTBP1, ELP6, KDELR2, ANAPC13, APBA1, AK3, LPAR1, ARL5A, TMOD3, L2HGDH, LOXL1, TMEM119, MAP1LC3B, ARHGAP42, NDRG1, IP6K2, WSCD1, DNAAF9, CORO1C, YIPF5, OSR1, COL6A2, SYTL2, ANXA2, SELENOM, CYP4V2, FAT1, ACO2, TMEM204, DSTN, RECK, SNX7, SLC19A1, EMP2, PPIC, PLIN4, CD2AP, ARHGEF26, CD74, COL5A2, CUEDC2, SLC25A6, TAX1BP1, CAPN3, GULP1, LRR1, CNTNAP1, COL8A1, LAMP5, ATP10D, AEBP1, FMNL2, SERPINE2, CCDC102A, RDM1, BECN1, FBLN5, SLC60A1, ACSS1, ECM2, DLC1, PGPEP1, ALG12, LHX8, DVL3, SPARC, MSN, CNOT8, SH2D3C, TSPAN14, PLS3, PKD2, DAP, CRAT, MYH9, TCIRG1, MLX, RAPGEF5, TIAM2, RGMA, MYO1C, NTN4, ANGPTL1, DBN1, ICA1, SGCE, SPTSSA, BBS4, RASD2, ZBED1, DTX4, KIF18B, OXTR, NTMT1, HLF, BCHE, FLVCR2, KCNK2, DOCK1, NSMCE2, SEMA5A, CRISPLD1, ADRA2B, FSTL1, CANX, COL1A1, BCAP31, CHODL, MYDGF, ANXA1, GNG10, COL6A3, SDC3, RNPEPL1, ARHGAP6, PTPRA, CPAMD8, EXOSC8, SMIM3, PDIA5, EML6, IWS1, CCNB1, CERS5, LUM, TGDS, DPT, TIMP4, CAP1, BCL2, ADGRL4, FBP2, DISC1, REL, CRTAP, NOD1, HEXA, SDHAF2, CDH5, GGA1, KLHL23, OPHN1, PLOD2, SHARPIN, LRRC8B, CRLS1, CMTM3, RANGAP1, RIMKLB, PTHLH, KCNJ8, PTGR1, CD47, PREX2, DIRAS1, TGFBR3, SVEP1, RGS11, CSRP2, ASAH1, LDHB, ISLR, ELP3, PYM1, CPNE8, PXDN, FBN1, FAP, GAS6, SLC39A9, APPL2, NPL, TUBGCP4, RPL3, PLAGL1, PAM, SORBS2, COL14A1, NUMA1, NUP93, GPR162, BDKRB1, KARS1, CH25H, SKA2, HHIP, MCM2, TMEM170B, CSF1R, MON1A, SPIRE2, CMKLR2, CRELD2, GABARAPL2, GREB1L, SYBU, XXYLT1, MGST1, CYRIA, UBTF, TMX4, AGTR2, IGSF6, HTRA1, FRZB, EIF4G1, ANKRD13A, C1QA, POGLUT2, PYGB, XPNPEP3, PDAP1, CNTN4, ACLY, CCDC80, SDC2, EEF1A1, SLC35A5, TMEM150C, RBP7, MRC1, ARL4A, DOCK9, TACC3, C1QTNF2, DCN, PDHA2, YWHAB, AQP1, BICC1, AGTR1, ADGRG1, PDIA3, RGS10, NCOA7, ANTXR2, FST, PSMD11, ADAMTS12, MRPS31, EMILIN2, OSBPL5, CLEC16A, CLMP, DDB1, NBL1, NID1, EVC, ELN, TRIM28, PRKCD, COLEC12, STAU2, S100A11, NEGR1, CD80, HSPA13, CSAD, ST6GAL1, TRPC6, RASGEF1B, RABEP1, GATA6, CRMP1, C1QB, CLMN, ITGA3, UGDH, SDC1, DPP4, TPD52, SGK3, PCOLCE, COL3A1, CTSK, APMAP, CRKL, LAMC1, ITGAV, ID4, RGL1, TNFAIP8, GCNT7, ZNF516, PPP1R37, DNAJB2, ACTN1, FAM43A, LPL, MFAP1, TNRC6C, TJP2, MCUB, DDX46, ERG, GNAI3, SNX22, TSPAN15, LIN7A, COL1A2, STEAP2, TBC1D22A, ZFYVE9, PPP1R9B, GEM, DERL3, LSS, DPYD, SNTB2, ZDHHC20, LAMB1, FABP4, MRC2, INKA2, CDCA7L, GRB2, NIFK, IL31RA, LEPROT, DLGAP5, UBE2A, RAB31, AMPD2, ENTPD1, UHRF1, SBDS
